Paper: PMC3365382
Source: Rummagene, which extracts columns of genes from supplementary tables. Genes are given as human symbols even where the study used another organism, and not in the table's order.

Column: 13148_2011_Article_25.nxml--Enzyme
Caption: Much evidence has emerged directly linking KATs and HDACs with HD (Table **2**)  Histone modifying proteins linked to HD discussed within the textHDAC1HDAC2HDAC3HDAC4HDAC5HDAC6HDAC7SIRT1KAT2BKAT3AKMT1EKMT3AKMT6KDM1MSK-1CDK5IKK (IKKα, β, γ)Bmi-1, hPRC1L E3Rhes
Genes (16): CDK5 CREBBP EZH2 HDAC1 HDAC2 HDAC3 HDAC4 HDAC5 HDAC6 HDAC7 KAT2B KDM1A RASD2 SETD2 SETDB1 SIRT1
